Gene lists read by software from the paper's tables and supplementary files (Rummagene). Names were converted to human gene symbols, whatever the organism studied; row order is not kept.

Genes (700): ABCA1 ABCB9 ACAT1 ACOT13 ACOT9 ACOX2 ACP2 ACSL3 ACTMAP ACVRL1 AEN AGRP AIM2 AK2 ALDH3A2 ALDH4A1 ALG14 ANG ANKRD22 ANKRD37 ANKRD54 ANXA2 AP1S1 APIP APOBEC3B APOBEC3F APOBEC3G APOBEC3H APOL1 APOOL ARFGEF2 ARHGAP27 ARHGEF35 ARHGEF39 ARL1 ASB7 ASCC3 ASPM ATAD2 ATE1 ATF3 ATL3 ATP2C1 ATP5MC1 ATP5MC3 ATP5PF AUNIP AURKA AURKB AVEN AVL9 AXL B3GNT8 B4GALT4 BAK1 BAMBI BARD1 BATF2 BCAP29 BCCIP BCL2L11 BIK BIRC5 BLVRA BMP6 BPNT1 BPNT2 BRCA1 BRSK1 BST2 BUB1 BYSL C17orf58 C1GALT1 C1GALT1C1 C1QA C1QB C1QC C2 C2CD2 C3AR1 C5 CASP10 CASP3 CASP7 CBR1 CBX5 CCDC134 CCDC34 CCL2 CCL3 CCNA2 CCNB1 CCNB2 CCNE1 CCNF CCR10 CCR2 CCRL2 CD320 CD38 CDC20 CDC25A CDC45 CDCA2 CDCA3 CDCA5 CDCA7 CDCA8 CDK1 CDK12 CDK18 CDKN1A CDKN3 CDT1 CEACAM1 CENPA CENPM CENPN CENPW CEP15 CEP55 CERT1 CES1 CFB CGAS CHAF1A CHAF1B CHDH CHEK1 CHMP5 CHTOP CIP2A CKAP2L CKS1B CKS2 CLDN23 CLEC4D CLEC5A CLIC4 CMKLR1 CMPK2 CMTR1 CNPY2 COA6 COL24A1 COXFA4L3 CTRL CTSL CUTA CXCL10 CYP51A1 DARS2 DCBLD1 DCLRE1A DDIAS DDX49 DDX60 DEFB1 DEPDC1B DESI1 DGUOK DHCR24 DHFR DHX58 DIP2A DLGAP5 DNAJB11 DNAJB9 DONSON DPP3 DSCC1 DTL DUSP5 DUT DYNC2I2 ECE2 EEF1B2 EEF2KMT EGF EIF2A EIF2AK2 ELK4 ELL2 ENOX2 ENPP2 EPDR1 EPHB2 EPOP EPSTI1 ERI1 ESPL1 ETNK1 ETV7 EXO1 EYA3 EZH2 FABP5 FAF1 FAHD2A FANCI FANCL FASLG FBXO5 FBXO6 FEM1B FEN1 FGGY FIBP FIRRM FKBP11 FOXD4L1 FOXM1 FPR3 FRMD3 FXYD6 GABPB1 GADD45GIP1 GALK2 GALM GAS6 GATB GBP1 GBP3 GBP4 GBP6 GCH1 GFPT1 GGCX GGH GINS2 GINS3 GLDC GLRX2 GMNN GMPPA GOSR2 GPATCH4 GPD2 GPR141 GPR84 GRAMD1B GSTO2 GSTZ1 GTF3C6 GTPBP2 GZMB H1-0 H1-2 H2AC18 H2AC19 H2AC20 H2AC21 H2AJ H2BC11 H2BC21 H2BC5 H2BC9 H3C10 H3C14 H3C7 H4C12 H4C14 H4C15 H4C4 H4C5 H4C8 HARBI1 HARS1 HBEGF HERC6 HES4 HES6 HESX1 HIBCH HINT3 HJURP HMGB3 HMMR HNRNPA1 HOXB7 HRAS HROB HSH2D HSP90B1 HSPA13 IDE IDH1 IDH2 IFI27 IFI27L1 IFI27L2 IFI35 IFI44 IFI44L IFI6 IFIH1 IFIT3 IFIT5 IFNLR1 IGF2BP3 IL15RA IL27 INCENP IPO5 IRF4 IRF7 ISG15 ISG20 ISOC2 ITM2C JAK2 JCHAIN JSRP1 JUP KCTD14 KDELR2 KIF11 KIF1C KIF20A KIF23 KIF2C KIFC1 KIR2DL4 KLHDC8B KPNA2 KPTN LAG3 LAMP3 LAMP5 LAP3 LDHA LDLR LEO1 LGALS3BP LGMN LHFPL2 LILRB1 LMNB1 LMTK2 LRR1 LRRCC1 MAD2L1 MAN1A2 MANF MASTL MAT2B MCAT MCEMP1 MCM10 MCM2 MCM4 MCM6 MCM7 MCTS1 MCUR1 MDK MED8 MELK MERTK METTL1 METTL6 MICB MIIP MKI67 MMACHC MND1 MR1 MRPL35 MRPL4 MRPL40 MRPS17 MRPS18A MS4A4A MSH5 MSR1 MT1A MT1E MT1G MT1H MT2A MTFP1 MTG1 MTHFD1 MTHFD1L MTHFD2 MUC1 MX1 MYDGF MYL6B MYO1D MYOF MZB1 NAA35 NACC1 NBN NCAPD3 NCAPG NCBP2 NCOA7 NDC80 NDUFAF1 NDUFB7 NDUFS2 NEK2 NET1 NETO2 NEXN NHLRC2 NKAP NLRP7 NME1 NOLC1 NOP16 NPM3 NR1H3 NRAS NSMCE2 NT5C3A NT5DC2 NUDCD2 NUP37 NUSAP1 OAS1 OAS2 OAS3 OASL OIP5 OPA3 ORC1 ORC5 ORC6 OTOF OXCT2 P2RY6 PAICS PARK7 PARP10 PARP11 PARP9 PARPBP PATL2 PCLAF PCNA PDCD2L PDGFRB PDIA4 PDIA5 PGM3 PGPEP1 PHC3 PHF19 PHGDH PI4K2B PIGF PIMREG PIR PIWIL4 PKMYT1 PLAAT2 PLAAT3 PLAC8 PLD3 PLEKHH3 PLK4 PLSCR1 PML PMM1 POC1A POLE2 POLQ POLR3D PPA1 PPM1K PPP1R12B PPP2R1B PRC1 PRDX4 PRICKLE3 PRPF18 PRPF38A PSAT1 PSEN2 PSMA3 PSMA4 PSMA5 PSMB2 PSMB8 PSMB9 PSMC2 PSMC3IP PSMD14 PSMD6 PSMG1 PSRC1 PTPRO PTTG1 PYCR1 QPRT RAB23 RAB30 RABGGTA RACGAP1 RAD51B RAD51C RAD54L RASD1 RBBP8 RBL1 RBM18 RBMS2 RECQL5 RFC3 RFC4 RFC5 RGL1 RHBDD1 RIN2 RNASE1 RNASE2 RNASEH2A RNF213 RNLS RPE RPL29 RPL34 RPL39L RPL6 RPN2 RPP25 RPS15 RPS21 RPS24 RPS7 RRBP1 RRM2 RRP7A RSAD2 RTCA RTCB RTP4 RUBCN RUFY4 RUMY2 RUMY4 SAMD4A SAMD9 SAMD9L SAP30 SAPCD2 SAR1B SCAMP5 SCARB2 SCCPDH SCG5 SCO2 SDF2L1 SEC11C SEC61G SEH1L SELENOS SEPTIN4 SETD4 SFT2D2 SGO1 SHMT1 SIGLEC1 SIGLEC16 SIK1 SIL1 SIX5 SKA1 SKIL SKP2 SLC10A7 SLC1A4 SLC25A34 SLC25A4 SLC26A8 SLC27A2 SLC30A1 SLC35A5 SLC38A10 SLC39A14 SLC3A2 SLC44A1 SLC7A5 SLX9 SMOC1 SNX12 SNX5 SOCS1 SP140 SPATS2 SPATS2L SPC25 SPCS3 SPDL1 SPSB1 SPTY2D1 SRR ST14 STAT1 STIL STIMATE STMN1 STOML1 STOML2 STRN STT3A SUCNR1 TADA2A TAF1B TAP1 TARBP2 TARS1 TASL TCF19 TCN1 TCN2 THUMPD3 TIFA TIMD4 TIMELESS TIMM10 TIPIN TK1 TLR7 TM9SF1 TMC4 TMEM167A TMEM187 TMEM208 TMEM268 TMEM39A TMEM97 TMPO TMTC4 TNFRSF13B TNFRSF17 TNFSF10 TNNT1 TOP2A TOR1AIP2 TOR1B TOR3A TP53BP2 TP53I3 TPX2 TRAM2 TRAPPC6B TRIB1 TRIM5 TRIM6 TRIM69 TRIP13 TRIP6 TROAP TRPM4 TSLIG2 TSLIG3A TTK TUBB TUBG1 TULP4 TXNDC11 TXNDC5 TYMS UAP1 UBA5 UBE2C UBE2T UBFD1 UBR1 UCHL1 UCK2 UFD1 UHRF1 UQCC2 UQCC5 USP18 VAMP5 VRK2 VTA1 WARS1 WDR12 WFS1 XAF1 XBP1 YJU2 ZBP1 ZNF280D ZNF366 ZNF484 ZNF593 ZNF684 ZNRD2 ZRANB2 ZSCAN5A ZWINT
Column: Table_1.xlsx-S3-DEGs-Unnamed_30

Genes (752): AASS ABCB1 ABCB4 ABCC5 ABCF2 ABHD14A ABHD14B ABLIM1 ACACA ACACB ACAD11 ACBD6 ACKR3 ACVR2A ADARB1 ADAT2 ADD2 ADGRE3 ADGRL1 ADHFE1 ADK ADORA2A AFF3 AGAP1 AGBL5 AGFG2 AGMAT AHNAK ALDH5A1 ALDOB ALKBH2 ALKBH7 ALPL AMT ANAPC15 ANK3 ANKH ANKZF1 ANO9 AP3M2 APBA2 APCDD1 APEX1 ARHGAP10 ARRB1 ARRDC5 ASMTL ATF4 ATF7IP2 ATG9B ATP6V0E2 ATP8B2 ATXN7L2 AVP AXIN2 B4GAT1 BACE2 BACH2 BAIAP2L2 BANK1 BCAS4 BCL11B BCL7A BDH1 BDKRB2 BDNF BEND5 BEND7 BEX2 BIN1 BIVM BLK BPHL BRD3OS BRI3BP BRICD5 BRWD1 C12orf43 C12orf57 C1QTNF6 C1orf159 C2orf15 C6orf163 CA11 CA4 CABIN1 CACNA1I CACNA2D3 CACNA2D4 CAMK1D CAMTA1 CAPN12 CAPS CARD14 CARMIL2 CARNS1 CBR3 CBR4 CBX7 CBY1 CCAR2 CCDC102A CCDC106 CCDC191 CCDC50 CCDC57 CCDC85C CCNY CCR4 CCR6 CCR7 CD19 CD1E CD22 CD244 CD248 CD27 CD28 CD3D CD3E CD40LG CD44 CD5 CD52 CD6 CD7 CD72 CD79A CD79B CD8A CD8B CD96 CDH2 CDHR3 CDK10 CDR2 CELA1 CENATAC CENPV CEP68 CEP85L CERK CERS4 CFAP36 CFAP410 CFAP68 CHD3 CHRAC1 CLC CLDN10 CLMB CLYBL CMTM8 CNFN CNNM3 CNTNAP1 CNTNAP2 COCH COQ8A CR2 CREBZF CRIP2 CRTAP CRYGS CRYL1 CSDE1 CSMD1 CSNK1E CTLA4 CTNNBIP1 CTSF CTSK CUL9 CXCR3 CXCR5 CXCR6 CXXC5 CYBRD1 CYFIP2 CYP27A1 CYP4F12 D2HGDH DBNDD1 DBP DCAF6 DCAKD DCHS1 DEAF1 DECR2 DENND11 DGKA DHCR7 DHX57 DMAC1 DNAJC30 DNHD1 DNPH1 DOCK9 DPEP3 DPH2 DPH5 DRC2 DSC1 DTX1 DTX3 DUS1L DUSP14 DYNC2I1 DYRK2 EBF1 ECHDC2 ECRG4 EDAR EEF1A1 EEF1B2 EEF1G EEF2 EEF2K EEIG1 EFHC2 EIF2D EIF3L EIF4B ELAPOR1 ELAVL1 ELOB ENO2 ENO3 ENOSF1 EP400 EPHA1 EPHA4 EPHB4 EPHB6 EPHX2 EPN2 ERP27 ESM1 ESYT1 ESYT2 ETS1 EXD3 FAM120C FAM167A FAM168B FAM184A FAM216A FAM241B FASN FBL FBLN5 FBLN7 FBRSL1 FBXL16 FBXW8 FBXW9 FCER2 FCGBP FCHO1 FCMR FCRL2 FCRLA FHIT FIGNL2 FLNB FLT3LG FLYWCH2 FMNL3 FOXP1 FXYD1 FYN GAD1 GAL3ST4 GAMT GCAT GDF11 GGA2 GGTLC1 GLI4 GLS GNA12 GNB5 GNG7 GOLGA7B GOLGA8A GOLGA8B GPC2 GPR162 GPR183 GPR68 GPX6 GRAP GRXCR2 GSDMB GSTM2 GTPBP3 GZMK HABP4 HAGHL HAUS5 HEATR9 HEY1 HIP1R HLA-DOA HLA-DQB1 HLCS HNRNPR HNRNPU HOOK1 HOPX HPCAL4 HRK HSD17B8 HTT ID3 IDUA IFFO2 IFNL1 IL16 IL23A IL25 IL32 IL4R IL7R ILF3 IMPDH2 INPP4B IQCK ITGA6 ITM2A ITPR3 IZUMO4 JMJD7-PLA2G4B JRK KCNAB1 KCNG1 KCNIP3 KIFC2 KISS1R KLC3 KLF12 KLHL29 KLHL3 KLRB1 KRI1 KRT72 KRT73 LAMA5 LANCL2 LARGE1 LARGE2 LAT LBH LCK LDHB LDLRAP1 LDOC1 LEF1 LIME1 LIPE LMNTD2 LOC728743 LONP2 LRIG1 LRRC14 LRRC45 LRRC56 LRRN3 LTB LTBP3 LTC4S LY6G5B LY9 LYRM4 LYRM7 LYVE1 MAGED1 MAL MAP4K1 MAP6D1 MAPRE3 MARCHF3 MATK MAZ MC1R MCF2L MCM7 MDC1 MEF2D MEGF6 MEI1 MEOX1 MFGE8 MFHAS1 MICAL2 MID2 MIEF2 MISP3 MME MMP28 MOCS1 MOK MORN3 MPRIP MS4A1 MXD4 MXI1 MXRA7 MYL5 MYO9A MZF1 NAB2 NAP1L1 NBL1 NBPF10 NCALD NCAPH2 NCR3 NDRG2 NDUFB1 NEIL2 NELL2 NEURL4 NFATC3 NGDN NIBAN3 NIPSNAP3B NLRC3 NMT2 NOG NOL9 NOP53 NOXA1 NPAT NPIPB3 NPR2 NR2F6 NR3C2 NSG1 NSUN5 NT5E NTN3 OCIAD2 OLFM1 OLIG2 OR2W3 OSBPL10 OSBPL3 OSBPL7 OSGEPL1 OTUD3 P2RY10 P4HTM PABPC3 PABPC4 PARM1 PASK PATJ PBX4 PCBD2 PCBP2 PCBP4 PCED1A PCED1B PCMTD2 PCNX2 PCSK1N PDK1 PEBP1 PFAS PGAP3 PHLPP2 PI16 PI3 PID1 PIGQ PIK3C2B PIK3IP1 PITPNC1 PKD1 PKIA PLCG1 PLCH2 PLEKHA1 PLEKHB1 PLEKHG1 PLLP PLPP1 PLPP2 PLXNA3 PMEPA1 PNMA3 PNOC PNPLA7 POLD2 POLR1B POLR1E POMT1 POMT2 POU2AF1 PPARD PPIA PPIAL4C PPP1R13B PPP2R3B PRAG1 PRKCA PRKCSH PRKDC PRRC2B PRSS23 PRSS33 PRXL2B PTGDR2 PTGR3 PTP4A3 PTPRK PXMP4 PYROXD2 RAB33A RAB6B RALGPS1 RAP1GAP RAPGEF6 RASA3 RASGRP1 RBM15B RFLNB RFX2 RFX3 RFX7 RGCC RHOBTB3 RILPL1 RNF144A RNF216 RNFT2 RORC RPL10A RPL13 RPL13A RPL22 RPL3 RPL32 RPL37A RPL4 RPL5 RPL7A RPLP0 RPS18 RPS2 RPS23 RPS27 RPS27A RPS29 RPS3 RPS4X RPS5 RPS6 RPS8 RPSA RSU1 RTL10 RTP5 RUNX1 S1PR1 SAMD3 SARM1 SCAP SEC31B SEC62 SELENOH SELENOM SEPTIN1 SEPTIN11 SEPTIN6 SERINC5 SERPINA10 SETD6 SFT2D3 SGK1 SGSM2 SH3KBP1 SH3PXD2A SH3YL1 SHISAL2A SIGLEC8 SIRPG SIT1 SKAP1 SLAMF1 SLC16A10 SLC25A23 SLC25A35 SLC25A42 SLC25A6 SLC27A5 SLC29A2 SLC35B4 SLC38A1 SLC39A10 SLC46A2 SLC4A7 SLC7A6 SLC9A7 SLC9B2 SMAD9 SMC1A SMDT1 SMYD3 SNRNP200 SNRNP48 SNRPD3 SNRPN SNX29 SORBS3 SPAG16 SPEF2 SPG7 SPIB SPINK8 SPNS3 SPOCK2 SPPL2B SPTAN1 SPTBN4 SSPN ST6GAL1 ST6GALNAC6 ST8SIA1 STK11 STMN3 STN1 STRBP STRC STXBP5 SUN1 SYNGR1 SYT15 SYT17 TAS2R10 TBC1D17 TBC1D4 TBL1X TBX21 TC2N TCEA2 TCEA3 TCF3 TCF7 TDP1 TDRKH TEF TFAP4 TGFB3 THBS4 THEM4 THEMIS THRA TIAM2 TIPE1 TLE2 TM7SF2 TMEM134 TMEM177 TMEM191B TMEM200A TMEM204 TMEM50B TMEM8B TNFRSF13C TNFRSF25 TOM1L2 TOP1MT TOP6BL TPM2 TRABD2A TRAF1 TRAF5 TRAPPC6A TRIM46 TRMT2A TRPV1 TSEN2 TSEN54 TSHZ2 TSPAN18 TSPYL2 TSTD1 TTC13 TTC3 TUBB4A TUBGCP5 TUBGCP6 TXNDC12 TXNL4A TYSND1 U2AF1L4 UAP1L1 UBA52 UBASH3A UBE2G2 UBR3 UBTF UNC5CL UPF3A UPP1 URGCP USP13 USP47 VAPA VEGFB VENTX VPREB3 VPS13A VPS13D VPS51 VSIG1 WDCP WDR33 WDR54 WDR73 WIPF1 WNT10B WNT7A YBEY ZAP70 ZBTB40 ZC3H12B ZCCHC14 ZCCHC18 ZHX3 ZMAT3 ZNF219 ZNF248 ZNF280B ZNF30 ZNF337 ZNF346 ZNF395 ZNF398 ZNF514 ZNF540 ZNF544 ZNF683 ZNF827 ZNF831 ZNF837 ZNF84 ZNF875 ZNF91 ZSCAN2
Column: Table_1.xlsx-S3-DEGs-Unnamed_32

Genes (1097): AAMDC ABCA1 ABCA13 ABCD1 ABHD3 ABI3 ABTB2 ACOD1 ACOT9 ACOX2 ACP2 ACSL1 ACSL3 ACSL4 ACTA2 ACVR1B ACVRL1 ADAMDEC1 ADAMTSL4 ADAP2 ADAR ADCY4 ADCY7 ADM ADPRH ADPRS AFF1 AGPAT3 AGRN AGTRAP AIG1 AIM2 AK4 AKAP7 AKIRIN2 ANKFY1 ANKRD13D ANKRD22 ANKRD33 ANXA2 ANXA3 ANXA5 AP5B1 APOBEC3F APOBEC3G APOBEC3H APOBR APOL1 APOL2 APOL3 APOL6 APOOL ARAP1 ARAP2 ARHGAP25 ARHGAP27 ARHGEF10L ARHGEF11 ARID4B ARK2N ARL5B ARL8B ARMC8 ARRDC3 ARSB ARSD ASCL2 ASGR2 ASPHD2 ASPRV1 ATF3 ATF5 ATG3 ATL3 ATOX1 ATP11C ATP1B3 ATP5MC3 ATP8A1 ATP8B4 AVL9 AXL AZI2 B4GALT4 B4GALT5 BAK1 BAMBI BATF2 BATF3 BAZ1A BBS12 BCAP29 BCAS2 BCL2L13 BCLAF3 BIRC2 BLOC1S2 BLVRA BMPR2 BOLL BPI BPNT2 BRCA1 BRI3 BRSK1 BST1 BST2 C10orf120 C17orf58 C19orf84 C1GALT1 C1GALT1C1 C1QA C1QB C1QC C2 C21orf91 C3AR1 C3orf38 C4orf33 C5 C6orf89 C9orf72 CA12 CA2 CACNA1A CACYBP CADM4 CALHM6 CALML4 CAPG CARD16 CASP1 CASP10 CASP3 CASP4 CASP5 CASP7 CASZ1 CBR1 CCDC146 CCDC196 CCL1 CCL2 CCL3 CCL3L1 CCL3L3 CCL4L1 CCL8 CCNA1 CCNYL1 CCR1 CCRL2 CD163 CD1D CD274 CD276 CD2AP CD300A CD300C CD36 CD38 CD68 CD69 CD74 CD86 CDC42 CDH23 CDK18 CDKN1A CEACAM1 CEACAM3 CEBPD CENPW CEP15 CEPT1 CERT1 CES1 CFAP58 CFB CFH CGAS CHD1 CHMP5 CHORDC1 CHRNB1 CHSY1 CIBAR1 CIRSR CLDN23 CLEC12A CLEC1A CLEC1B CLEC4C CLEC4D CLEC4E CLEC4G CLEC5A CLEC7A CLIC4 CLK1 CMC2 CMKLR1 CMPK2 CMTR1 CNDP2 CNIH4 COA6 COL9A2 COXFA4L3 CPEB2 CPEB3 CPED1 CPNE8 CREG1 CSF2RB CSF3R CSRNP1 CTRL CTSD CTSL CXCL10 CXCL11 CXorf38 CYSLTR1 CYSTM1 DAPP1 DCBLD1 DDAH2 DDIT3 DDX60 DDX60L DEFB1 DENND1A DESI1 DHDH DHRS9 DHX58 DIP2B DIPK2A DISC1 DLEU7 DLL1 DNAAF1 DNAJA1 DNAJC1 DNAJC13 DNAJC28 DOCK5 DOCK8 DPH3 DRAM1 DRAP1 DSE DTX3L DUSP1 DUSP5 DYNLT1 DZIP1L ECE1 ECHDC3 ECM1 EFR3A EHD4 EIF2AK2 EIF4E3 EIF4G3 ELF1 ELF4 ELK4 ELL2 ELMO2 ELMOD2 ELOVL3 EMILIN2 EMP1 ENPP2 EPAS1 EPB41L3 EPHB1 EPHB2 EPSTI1 ERICH3 ERP29 ETNK1 ETS2 ETV2 ETV7 EVI2A EXOC3L1 EXOC6 EXT1 FAM111A FAM170B FAM199X FAM241A FAM8A1 FANCL FAP FAR2 FAS FBXO6 FCER1G FCGR1A FCGR2B FCGR3B FFAR2 FFAR3 FGD2 FGD4 FGL2 FHDC1 FHIP2A FIBP FKBP15 FKBP4 FMNL2 FNDC3A FNDC3B FNIP2 FOS FOXC1 FOXD4L1 FOXM1 FOXN2 FPR2 FPR3 FRMD3 FUT4 FXYD6 FYB1 FYTTD1 FZD2 G0S2 GAB1 GAB2 GABPB1 GADD45B GADD45G GALM GAS6 GASK1B GBA1 GBP1 GBP3 GBP4 GBP5 GBP6 GCH1 GCNT1 GCNT2 GIMAP2 GIMAP4 GIMAP8 GLMP GLRX GM2A GMNN GNB4 GNG5 GNGT2 GOLIM4 GOLM1 GORASP1 GPATCH2L GPBAR1 GPBP1 GPD2 GPER1 GPR141 GPR180 GPR84 GRAMD1B GRIN3A GRN GTF2B GTPBP1 GTPBP2 GUCY1A1 GUCY1B1 GYG1 GZMB H1-0 H2AC18 H2AC19 H2AC20 H2AC21 H2AC6 H2AC7 H2AC8 H2AJ H2BC11 H2BC12 H2BC18 H2BC21 H2BC5 H3-5 H3C10 H3C11 H3C13 H3C14 H3C4 H3C7 H4C14 H4C15 H4C4 H4C5 H4C8 HARBI1 HAUS4 HAVCR2 HBEGF HDIP1 HECW2 HEG1 HELB HELZ2 HERC5 HERC6 HES4 HESX1 HFE HIF1A HINT3 HK1 HK3 HLA-C HLA-F HLA-G HLX HMCES HMOX1 HNRNPH3 HNRNPLL HORMAD1 HP HPD HPSE HSH2D HSP90AA1 HSPA1B HSPA6 HSPB9 HTATIP2 IDH1 IDH2 IDO1 IER2 IFI16 IFI27 IFI30 IFI35 IFI44 IFI44L IFI6 IFIH1 IFIT1 IFIT2 IFIT3 IFIT5 IFITM1 IFITM3 IFT56 IGF2BP3 IL15 IL15RA IL18R1 IL18RAP IL1B IL1RN IL27 IL36G IL4I1 IRAK2 IRAK3 IREB2 IRF1 IRF2 IRF5 IRF7 ISG15 ISG20 ITLN2 ITPK1 ITPRID2 ITPRIP ITPRIPL2 ITSN1 JAK2 JMJD1C JUNB JUP KANSL1L KCND1 KCNE1 KCNE5 KCNJ15 KCNQ2 KCTD12 KCTD14 KDM1B KDM6A KIAA0040 KIAA0319L KIAA1958 KIF23 KIF5B KIR2DL4 KIR2DL5A KLF10 KLHDC7B KLHDC8B KPNB1 KPTN KRCC1 KSR1 KYNU L1TD1 L3HYPDH LACTB LAG3 LAMP2 LAMP3 LAMP5 LAP3 LDLR LGALS3BP LGALS8 LGALS9 LGALS9B LGALS9C LGALSL LGSN LHFPL2 LILRA2 LILRA4 LILRA5 LILRA6 LILRB1 LILRB2 LILRB3 LILRB5 LIN7A LIPN LMBR1 LMNB1 LMO2 LMTK2 LNPEP LPAR6 LPIN2 LRIF1 LRRC37B LRRCC1 LRRK2 LTB4R LTBR LY6E LYRM1 LYSMD2 M1AP MAD2L1BP MAFB MAPK14 MARCHF1 MARCKS MARCO MASTL MATCAP1 MCEMP1 MCL1 MCTP1 MDK MED28 MEF2A MEFV MERTK METRNL MFAP3 MGAT1 MGST1 MIA3 MICALL1 MICB MIER1 MIIP MILR1 MLKL MNDA MOB1A MOB3C MORC3 MOV10 MR1 MRPL44 MRPS34 MS4A4A MS4A6A MSR1 MSRB2 MT1A MT1E MT1F MT1G MT1H MT2A MTF1 MTHFD2 MTMR11 MTMR6 MUC1 MUTYH MVB12B MX1 MX2 MXD1 MYD88 MYLIP MYO7A MYOF N4BP2L2 NABP1 NACC2 NADK NAGK NAIP NAPA NBN NCF1 NCOA2 NCOA7 NDC80 NDN NDUFAF1 NECTIN2 NETO2 NEU1 NEXN NFE2L2 NFIL3 NFKBIE NHLRC2 NHLRC3 NKAP NLRC4 NME8 NMI NOD1 NOTCH4 NPC2 NPR1 NRAS NRBF2 NRIP1 NSF NSL1 NT5C2 NT5C3A NTNG2 NUB1 NUP205 NXNL1 OAS1 OAS2 OAS3 OASL OGFRL1 OR52K2 OSBPL5 OSCAR OSM OTOF P2RX7 P2RY12 P2RY13 P2RY14 P2RY2 P2RY6 PAG1 PALM2AKAP2 PAM PANK2 PANX1 PARP10 PARP11 PARP12 PARP14 PARP8 PARP9 PATL1 PATL2 PCBD1 PCGF5 PDIA4 PDLIM5 PEAK3 PELI1 PFKFB2 PFKFB3 PGAP1 PGGT1B PGM5 PHACTR1 PHACTR2 PHACTR4 PHC2 PHC3 PHF11 PI4K2B PIK3AP1 PILRA PIP4P2 PIWIL4 PKD2L1 PLAAT3 PLAC8 PLAUR PLD1 PLEKHA3 PLEKHH3 PLEKHO2 PLSCR1 PLSCR4 PLXDC2 PMAIP1 PML PNPT1 PNRC2 POLDIP3 PPM1K PPP1R3B PPP1R3D PPP2R2A PRICKLE3 PRKAG2 PRKCE PRKD2 PRR13 PRRG2 PRRG4 PRUNE2 PRXL2C PSEN1 PSEN2 PSG3 PSG9 PSMA4 PSMA6 PSMB8 PSMB9 PSME2 PTK2B PTP4A1 PTPN6 PTPRO PUS10 QKI QSOX1 RAB20 RAB24 RAB33B RAB3A RAB43 RAB5IF RAB8A RAB8B RABGAP1L RABGGTA RALB RASGRP3 RASSF4 RB1 RBBP6 RBBP8 RBCK1 RBM18 RBM43 RBM47 RBM7 RBMS1 RBMS2 RCBTB1 RCBTB2 REDIC1 RGL1 RGS1 RGS19 RHBDF2 RHOBTB1 RHOT1 RICTOR RIF1 RIGI RIMKLB RIN1 RIN2 RIPK2 RMI2 RNASE1 RNASE2 RNASEL RNF114 RNF13 RNF135 RNF138 RNF168 RNF19B RNF213 RO60 ROCK1 RP2 RPA4 RPE RPS6KC1 RRAGD RRBP1 RRM2B RSAD2 RSPH9 RSRC1 RTCB RTP4 RUBCN RUFY4 RUMY2 RUMY4 SAMD4A SAMD9 SAMD9L SAMHD1 SAMSN1 SAP30 SAR1B SAT1 SAT2 SBF2 SCARB2 SCCPDH SCIMP SCLT1 SCO2 SCPEP1 SDSL SEC24D SELL SEPTIN4 SERPINA1 SERPINB1 SERPINB8 SERPINE1 SERPING1 SERTAD1 SESTD1 SETX SFT2D1 SFT2D2 SH3GLB1 SHC1 SHFL SHISA5 SHTN1 SIDT2 SIGLEC1 SIGLEC11 SIGLEC12 SIGLEC16 SIGLEC5 SIGLEC7 SIGLEC9 SIK1 SIL1 SIPA1L2 SIRPB1 SKIL SLA SLC12A8 SLC16A3 SLC1A3 SLC22A15 SLC22A16 SLC22A4 SLC24A1 SLC24A4 SLC25A24 SLC25A28 SLC25A34 SLC26A8 SLC27A3 SLC2A14 SLC30A1 SLC31A2 SLC38A10 SLC39A11 SLC3A2 SLC43A3 SLC44A1 SLC47A1 SLC6A12 SLC71A1 SLC71A2 SLC9A9 SLFN12 SLFN5 SLITRK4 SLU7 SMCHD1 SMCO4 SMN1 SMOC1 SMPDL3A SMPDL3B SNTB1 SNX10 SNX20 SNX6 SOCS1 SP100 SP110 SP140 SPATA13 SPATA32 SPATS2L SPCS3 SPDYC SPECC1 SPPL2A SPTLC2 SPTY2D1 SQOR SRBD1 SRC SRGAP2 SSB SSTR3 ST14 ST3GAL5 ST3GAL6 ST8SIA4 STAB1 STAC3 STAM2 STAP1 STARD3NL STARD8 STAT1 STAT2 STBD1 STIMATE STK17B STK24 STK3 STOM STOML1 STRN STX11 STX17 STX3 STYXL1 SUCNR1 SUSD1 SYNE3 SYNJ1 SYTL3 TACSTD2 TAF1B TANK TAP1 TAP2 TAPBP TASL TBC1D2 TBC1D24 TBK1 TBKBP1 TCF7L2 TCN1 TCN2 TDRD7 TENT5A TFEC TGM1 TGM2 TIA1 TICAM2 TIFA TIGAR TIMM10 TLE4 TLNRD1 TLR2 TLR4 TLR7 TMC4 TMEM123 TMEM140 TMEM144 TMEM150B TMEM164 TMEM167A TMEM229B TMEM252 TMEM255A TMEM268 TMEM45A TMEM51 TMEM60 TMEM62 TMIGD3 TMPO TMT1B TMX1 TNF TNFAIP3 TNFAIP6 TNFSF10 TNFSF13 TNFSF13B TNS3 TOP1 TOR1AIP2 TOR1B TP53BP2 TP53I3 TRAFD1 TRANK1 TRAPPC6B TREX1 TRIB1 TRIB2 TRIM14 TRIM21 TRIM22 TRIM25 TRIM26 TRIM38 TRIM5 TRIM56 TRIM6 TRIM69 TRIP6 TRMT1L TRUB1 TSACC TSC22D1 TSC22D3 TSLIG2 TSPAN14 TTC21A TUFT1 TVP23B TYMP UBA7 UBD UBE2D3 UBE2L6 UBFD1 UBQLNL UEVLD UNC93B1 USF1 USP15 USP18 USP25 USP42 USPL1 VAMP4 VAMP5 VCPIP1 VRK2 VSIG10L VTA1 WARS1 WDFY1 WDR41 WIPF1 WSB1 XAF1 XPO1 XRN1 YIPF4 ZBP1 ZC3HAV1 ZCCHC2 ZDHHC13 ZFYVE26 ZNF200 ZNF24 ZNF322 ZNF350 ZNF366 ZNF397 ZNF438 ZNF484 ZNF684 ZNFX1 ZNG1E ZSCAN29
Column: Table_1.xlsx-S3-DEGs-Unnamed_34

Genes (1129): AARS1 ABCB9 ABCD3 ABHD12 ACADM ACAT1 ACAT2 ACOT13 ACOT7 ACOX2 ACP2 ACTMAP ADA ADCY3 AGK AGPS AHCY AIFM1 AIFM2 AIM2 AKIP1 AKR1A1 ALDH18A1 ALDH1L2 ALDH7A1 ALG10 ALG14 ALG5 ALG8 ALG9 ALYREF ANG ANKHD1 ANKLE1 ANKRD13C ANKRD16 ANKRD22 ANKRD39 ANKRD44 ANLN ANP32E API5 APOBEC3B APOL3 APOL6 APOO APOOL AQP3 ARF4 ARFGEF2 ARHGAP11A ARHGAP23 ARHGAP42 ARL1 ARL17A ARL5B ARSB ASPHD2 ASPM ATAD2 ATF3 ATF5 ATL3 ATOX1 ATP11B ATP1B3 ATP2A2 ATP5MC1 ATP6V1A ATP8B2 AUNIP AURKA AURKB AVEN AXL B9D1 BAG2 BAK1 BAMBI BARD1 BATF2 BBS7 BCCIP BCL2L11 BCL2L12 BFSP2 BHLHA15 BICD1 BIRC5 BLM BLNK BLVRA BMAL2 BMP8B BOLA3 BOP1 BPNT2 BRCA1 BRCA2 BRIP1 BRMS1L BTG3 BUB1 BUB1B BUD23 BYSL C11orf24 C1QA C1QB C1QC C1orf174 C2 C3AR1 C4orf46 CACNA1A CADM1 CALR CALU CAPRIN1 CASP7 CAV1 CBX5 CCDC163 CCDC167 CCDC25 CCDC34 CCDC47 CCDC51 CCHCR1 CCL2 CCNA2 CCNB1 CCNB2 CCND2 CCNE1 CCNE2 CCNF CCNYL1 CCR10 CCRL2 CD164 CD2AP CD320 CD36 CD38 CD59 CD70 CDC20 CDC23 CDC25A CDC25C CDC45 CDC6 CDC7 CDCA2 CDCA3 CDCA4 CDCA5 CDCA7 CDCA8 CDK1 CDK2 CDK6 CDKN2A CDKN2C CDKN3 CDT1 CENPA CENPE CENPF CENPH CENPI CENPL CENPM CENPN CENPO CENPU CENPW CEP128 CEP15 CEP55 CEP76 CEP97 CERS6 CES1 CGAS CHAC2 CHAF1A CHAF1B CHCHD7 CHD9 CHEK1 CHST12 CIP2A CISD1 CIT CKAP2L CKS1B CKS2 CLCC1 CLEC2D CLEC5A CLIC4 CLPB CLPTM1L CMC2 CMKLR1 CMPK2 CNKSR1 CNOT1 CNOT9 CNP CNPY2 COA7 COBLL1 COMMD1 COMMD4 COQ3 COX15 COX5A COXFA4L3 CPNE5 CPSF2 CREB3 CRELD2 CREM CSE1L CSTF2 CTLA4 CTPS1 CTSL CTU2 CXCL10 CXCL11 CXCR3 CYB5R2 CYC1 CYCS CYP51A1 DBF4 DCPS DCTN5 DCTPP1 DCUN1D5 DDB2 DDIAS DDOST DDR2 DDRGK1 DDX39A DDX3Y DDX52 DDX60 DEFB1 DENND1B DENND5B DEPDC1 DEPDC1B DEPP1 DERL1 DERL3 DESI1 DFFA DHCR24 DHFR DIAPH3 DIPK1A DLAT DLGAP5 DNA2 DNAJB11 DNAJC1 DNAJC15 DNAJC18 DNAJC9 DNASE2 DNM1L DONSON DOT1L DPAGT1 DPP3 DPY19L1 DRC8 DSCC1 DTL DTYMK DUSP3 DUSP5 DUT DYNC2I2 DYNLT2B E2F7 E2F8 EAF2 EBNA1BP2 EBP ECT2 EDC3 EDRF1 EFCAB11 EHD4 EIF1AY EIF2AK2 EIF2B3 EIF2S1 EIF4A1 EIF4G1 EIF4G3 ELK4 ELL2 ELOA ELP6 EMC1 EMC4 EMC7 EME1 EMP1 ENPP2 ENTPD7 EPHB2 EPSTI1 ERAP1 ERC1 ERCC6L ERI1 ERICH3 ERLEC1 ERLIN1 ERO1A ESCO2 ESPL1 ESR1 ETNK1 ETS1 ETV7 EXO1 EXOSC2 EXOSC4 EZH2 EZR F2R FAABTP FABP5 FAM111B FAM20A FAM3C FANCG FANCI FANCL FARSB FBXO22 FBXO31 FBXO5 FBXO6 FCRL5 FDX1 FEN1 FERRY3 FH FIRRM FKBP11 FKBP14 FKBP2 FKBP3 FKBP7 FLNB FLVCR2 FN1 FN3KRP FNDC3A FOXM1 FOXRED1 FTSJ1 G0S2 G3BP1 GABPA GABPB1 GALE GALM GALNT2 GAR1 GART GAS6 GBP1 GBP4 GBP5 GBP6 GCFC2 GCH1 GFPT1 GGH GINS1 GINS2 GINS3 GINS4 GLDC GLMP GLRX2 GLS GM2A GMDS GMNN GMPPA GMPPB GOLGA3 GOLIM4 GOLT1B GORASP2 GOSR2 GOT1 GPATCH4 GPN2 GPR107 GPR180 GPR84 GPRC5D GPRIN3 GPX7 GRIN3A GSTCD GSTZ1 GTF3C6 GTSE1 GUF1 GYG1 GZMB H2AX H2BC17 H2BC5 H4C11 H4C3 H4C8 HACD3 HASPIN HAUS1 HAUS2 HAVCR2 HBEGF HDAC8 HDIP1 HELLS HERC6 HESX1 HIBCH HINT2 HINT3 HIRIP3 HJURP HMGA1 HMGB3 HMGN5 HMMR HNRNPA3 HNRNPAB HNRNPD HNRNPLL HNRNPM HP HPDL HRAS HS2ST1 HSP90B1 HSPA13 HSPA5 HSPBP1 HSPD1 HSPE1 HSPH1 HYCC1 HYOU1 ICMT ICOS ID1 IDE IDH2 IDH3A IER3IP1 IFI27 IFI27L1 IFI35 IFI44 IFI44L IFI6 IFIH1 IFIT3 IFNLR1 IGF1 IGF2BP3 IGL IL12A IL12RB2 IL15RA ILF2 ILRUN INAVA INHBC INTS7 IRF4 IRF7 ISG15 ISOC2 ITGA4 ITM2C JCHAIN JUN JUP KCNN3 KCTD1 KCTD14 KDELR1 KDELR2 KDM5D KIAA1958 KIF11 KIF14 KIF15 KIF18A KIF18B KIF20A KIF20B KIF23 KIF2C KIF4A KIFC1 KLF10 KLHDC10 KLHDC7B KLHL14 KLHL6 KNL1 KNSTRN KNTC1 KPNA2 L1TD1 LAG3 LAMC1 LAMP3 LANCL2 LAP3 LARP4 LARS2 LDAH LDHA LDLR LGALS3BP LGMN LILRB4 LMAN1 LMBR1 LMNB2 LNPEP LONP2 LRP8 LRR1 LRRC59 LRRCC1 LTAP1 LY6E LYZ MAD2L1 MAGED1 MAGOHB MAN1A2 MANEA MANF MAP2K6 MAPK6 MARCO MASTL MAT2A MBTPS2 MCCC2 MCFD2 MCM10 MCM2 MCM3 MCM4 MCM5 MCM6 MCM7 MCM8 MCPH1 MCTS1 MDFIC MELK MESD MET METAP2 MGAT2 MILR1 MIS18A MIX23 MKI67 MLEC MND1 MPDU1 MPO MPV17 MR1 MRPL12 MRPL13 MRPL15 MRPL16 MRPL19 MRPL22 MRPL27 MRPL35 MRPL37 MRPL39 MRPL4 MRPL40 MRPL42 MRPL52 MRPS10 MRPS12 MRPS14 MRPS16 MRPS18A MRPS25 MRPS28 MRPS34 MRPS7 MRTO4 MS4A4A MSH6 MSR1 MT1E MT1F MT1G MT1HL1 MT1X MT2A MTA3 MTCH2 MTDH MTFP1 MTFR2 MTG2 MTHFD1 MTHFD1L MTHFD2 MX1 MYBL2 MYDGF MYL6B MYO1D MYOF MZB1 NAA15 NABP2 NANP NAP1L5 NAPG NASP NCAPD2 NCAPD3 NCAPG NCAPG2 NCAPH NCBP2 NCLN NCOA3 NCOA7 NDC1 NDC80 NDFIP2 NDUFA7 NDUFA9 NDUFAF5 NDUFS7 NDUFS8 NDUFV2 NECTIN2 NEFH NEIL3 NEK2 NET1 NETO2 NEXN NFATC2IP NHLRC3 NLE1 NME1 NME7 NOLC1 NOM1 NPM1 NQO1 NR1H3 NRAS NRN1 NSD2 NT5DC2 NTAQ1 NTMT1 NUCLEOLIN NUDC NUDT15 NUDT21 NUF2 NUP37 NUS1 NUSAP1 NXPE3 OAS1 OAS2 OAS3 OASL OGFOD3 OIP5 ORC1 ORC5 ORC6 OTOF P4HB PACSIN1 PAICS PALD1 PAQR4 PARM1 PARP1 PARP11 PARP2 PARPBP PBK PCBD2 PCCB PCGF6 PCLAF PCNA PDCD5 PDIA4 PDIA5 PDIA6 PDS5A PDXK PERP PEX3 PFDN6 PFKP PGAP1 PGM3 PGRMC2 PHB1 PHF19 PHGDH PHKA1 PHLDA2 PHPT1 PI4K2B PIF1 PIGK PIGW PIMREG PINLYP PIR PKHD1L1 PKMYT1 PLAAT2 PLAC8 PLK1 PLK4 PLPP5 PLS3 PLSCR1 PML PMVK PNO1 PNPT1 POC1A POGLUT2 POLA1 POLA2 POLD1 POLE2 POLQ POLR2D POLR3G POLR3H POMP POU2AF1 PPA1 PPAT PPIB PPIL1 PPM1G PPOX PPP2R1B PRC1 PRDX1 PRDX4 PREB PRIM1 PRIM2 PRKCI PRMT1 PRPS1 PRPS2 PRR11 PRRC1 PSAT1 PSEN2 PSMA3 PSMA5 PSMA6 PSMB2 PSMB5 PSMB6 PSMC2 PSMC3 PSMD11 PSMD12 PSMD14 PSMD3 PSME2 PSMG1 PSPC1 PSPH PTPN2 PTTG1 PTX3 PXMP2 PXMP4 QDPR RAB30 RABL3 RACGAP1 RAD18 RAD51 RAD51AP1 RAD51C RAD54L RALA RAN RANBP1 RBBP8 RBKS RC3H2 RCCD1 RECQL4 RFC3 RFC4 RFC5 RFK RFT1 RGL1 RGS1 RGS13 RGS16 RHOU RIN2 RMDN1 RMI2 RNASE1 RNASE2 RNASEH1 RNASEH2A RNF213 RNFT2 RNGTT RPA3 RPL22L1 RPL39L RPN2 RPS27L RPS4Y1 RRBP1 RRM1 RRM2 RRP7A RSAD2 RTCA RTCB RTN4IP1 RTP4 RUBCN RUVBL1 RUVBL2 RWDD2B SAAL1 SAC3D1 SACK1D SAE1 SAMD4A SAMD9L SAPCD2 SAR1A SAR1B SCARB2 SCD SCIN SCO2 SDC1 SDC3 SDF2L1 SDHA SEC11C SEC13 SEC22C SEC24A SEC61A1 SEC61G SEL1L SEL1L3 SELENOI SELENOS SEPHS1 SEPSECS SEPTIN4 SERP1 SERPING1 SFXN1 SFXN4 SGCB SGO2 SHCBP1 SHMT1 SHMT2 SIGLEC1 SIGLEC16 SIK1 SIL1 SKA1 SKA2 SKA3 SKP2 SLAMF7 SLC12A2 SLC16A1 SLC16A14 SLC16A7 SLC1A4 SLC25A4 SLC25A46 SLC27A2 SLC2A5 SLC35B1 SLC35F2 SLC38A10 SLC39A14 SLC39A8 SLC3A2 SLC43A3 SLC44A1 SLC7A1 SLCO4A1 SMAD1 SMARCA4 SMC2 SMC4 SMIM13 SNRNP25 SNRPA1 SNRPD1 SNX5 SPA17 SPAG4 SPAG5 SPATS2 SPATS2L SPC24 SPC25 SPCS3 SPDL1 SPRYD4 SQLE SRM SRPRB SRR SS18 SSR1 SSR3 ST7L STAP1 STAP2 STAT1 STAT2 STIL STIMATE STMN1 STOML2 STT3A SUB1 SUCNR1 SUN1 SURF4 SUV39H2 SYNCRIP TACO1 TAF1B TAF4B TAF8 TAP2 TARS1 TBC1D7 TCEAL9 TCF19 TCN2 TCP11L1 TDP1 TEX9 TFDP1 TFEC TFRC TICRR TIMELESS TIMM10 TIMM13 TIMM17A TIMM21 TIMM23 TIPIN TK1 TLR7 TM9SF1 TM9SF4 TMED9 TMEM106C TMEM135 TMEM200A TMEM208 TMEM214 TMEM255A TMEM45A TMEM51 TMEM97 TMPO TMPRSS3 TMT1B TNFRSF13B TNFRSF17 TNNT1 TOMM40L TONSL TOP2A TOR3A TP53I3 TPD52 TPM3 TPM4 TPRG1 TPX2 TRAIP TRAM1 TRAM2 TRIM69 TRIP13 TROAP TRPM4 TSEN15 TSHR TSLIG3A TSLIG3B TSPAN31 TSR1 TTC7A TTF2 TTK TUBB TUBG1 TXNDC11 TXNDC15 TYMS UAP1 UBA5 UBAP2 UBE2C UBE2G2 UBE2J1 UBE2K UBE2L3 UBE2S UBE2T UBE3C UBFD1 UBR1 UCHL1 UCHL3 UCHL5 UCK2 UHRF1 UNC13B UPP1 UQCC2 UQCC3 USP10 USP14 USP18 USP48 USP9Y UTP11 UTP3 UTP4 UTY VAMP5 VANGL1 VARS1 VDAC1 VRK1 VRK2 VWA8 WARS1 WARS2 WDHD1 WDR12 WDR4 WDR41 WDR5 WDR76 WFS1 XAF1 XBP1 XPO4 YARS1 YIF1A YKT6 YME1L1 ZBP1 ZBTB24 ZBTB32 ZC3HAV1 ZNF174 ZNF367 ZNF593 ZNF684 ZNRD2 ZW10 ZWILCH ZWINT
Column: Table_1.xlsx-S3-DEGs-Unnamed_36

Genes (670): ABHD2 ABHD5 ABLIM3 ABTB1 ACKR3 ACOX1 ACP3 ACSBG1 ACTN1 ACVR2A ADAMTS5 ADGRD1 ADGRE2 ADGRE3 ADIPOR1 ADRB2 AFDN AFF3 AGAP5 AHSP AK1 AKAP12 ALAS2 ALDH5A1 ALOX5 ALPL AMIGO1 AMPD2 ANGPT1 ANK1 ANKH ANPEP ANXA11 AOC2 AOC3 AQP1 ARAP3 ARHGAP25 ARHGAP26 ARHGAP9 ARHGEF12 ARHGEF40 ASCC2 ATG16L2 ATP2B1 AVIL BAG1 BANP BAZ2B BBOF1 BBS10 BCL2L1 BEND2 BEST1 BID BLVRB BNIP3L BOD1L1 BTNL8 C19orf33 C2orf68 C9orf78 CA1 CA2 CA4 CABP5 CACNA2D3 CACNB4 CALD1 CAMK1D CAMK2G CASP4 CASS4 CAVIN2 CBX7 CCNG2 CCNJL CCNY CCR3 CCR6 CD160 CD1C CD1E CD200 CD302 CD9 CD93 CDC34 CDC42BPA CDC42EP2 CDH2 CDK5R1 CEP126 CEP19 CEP43 CFAP161 CFLAR CHI3L1 CHPT1 CHST11 CHST7 CIRBP CLDND1 CLEC4A CMBL CMTM2 CNIH4 CNPY3 CNTNAP3 CNTNAP3B COL18A1 CPA3 CPPED1 CPQ CR1 CR1L CRACDL CREB1 CREB5 CSF2RA CSF3R CTDSPL CTTN CUL4A CXCL16 CXCL5 CXCL6 CXCR1 CXCR2 CYBRD1 CYP27A1 CYP4F3 DAPK2 DCAF12 DCUN1D1 DEF8 DGAT2 DMBX1 DMTN DNAJB2 DOCK5 DPEP2 DPEP3 DSC2 DUSP6 ECRG4 EEPD1 EFHC1 EFHC2 EGLN1 ELAPOR1 EMC3 ENDOD1 ENKUR ENPP3 EPB41 EPB42 EPM2AIP1 EPOR EZH1 F13A1 F2RL1 FADS3 FAM174A FAM43A FAXDC2 FBLN5 FBXL13 FBXL20 FBXO7 FBXO9 FCER1A FCGBP FCGR2A FCGR2C FCGRT FCHO2 FCRL2 FCRL3 FECH FHL1 FKBP1B FKBP8 FLVCR1 FOXO3 FPR2 FRAT1 FRAT2 FRMD4A FRY FSTL1 GATA1 GATA2 GATAD2B GCA GGTA1 GID4 GLIPR1 GLT1D1 GLUL GMPR GNA12 GNAQ GNAZ GNG10 GNG11 GPR146 GPR155 GPR157 GPR34 GRAMD1C GSPT1 GUCD1 GUCY1A1 GUK1 GYPC HAGH HAL HBB HBD HBM HBQ1 HCAR3 HCK HDC HEMGN HEY1 HGD HIPK3 HLA-DOB HLA-F HNRNPDL HPS1 HSDL2 HSPBAP1 HVCN1 HYCC2 ICAM3 ID3 IDS IGF1R IGF2BP2 IGF2R IGFBP3 IGIP IKBIP IL13RA1 IL16 IL1B IL1R1 IL1R2 IL1RAP IL5RA IMPA2 INKA2 IPMK IRAG1 IRS2 ISL2 ITGA2B ITGAX ITGB3 ITGB8 ITLN1 ITPKB ITSN2 JADE1 JAM3 JAML JAZF1 JMJD1C KATNBL1 KAZN KBTBD7 KCNE3 KCNH8 KCNJ2 KCTD15 KDM4B KDM6B KIAA0232 KISS1R KIT KLC3 KLF1 KLF7 KLHDC8A KLHL2 KLRB1 KLRC4 KREMEN1 KRT1 KRT23 LAMP2 LGALS2 LIN7A LMTK1 LPAR2 LRCH4 LRIG2 LRP10 LRRC4 LRRC75A LRRN3 LST1 LTBP2 LYL1 LYST MADCAM1 MAK MANSC1 MAP2K3 MAP3K2 MAP3K7CL MAP7 MARCHF2 MARCHF8 MARF1 MAST3 MBD6 MBNL1 MBNL3 MBOAT2 MBOAT7 MBP MED25 MED31 MEGF6 MEGF9 MFAP3L MFSD8 MGAM MICAL2 MIMS2 MINDY1 MKRN1 MLH3 MME MMP25 MPL MPP1 MPPE1 MPZL1 MPZL3 MRC2 MS4A1 MS4A14 MS4A2 MS4A3 MSL1 MTURN MXI1 MYBL1 MYH11 MYL4 MYL9 NABP1 NAMPT NAP1L3 NATD1 NBPF1 NDE1 NDEL1 NECAB2 NEDD4L NELL2 NFE2 NFIA NFIX NFXL1 NHS NHSL2 NIBAN1 NINJ2 NKX3-1 NLRP1 NMT2 NOG NPL NPRL3 NR3C1 NRBF2 NRG1 NRGN NSUN7 NT5E NUMB OAZ2 ODAD4 OFD1 OGFRL1 OLFM1 OLIG1 OLIG2 OPTN OR2W3 OSBP2 OSGIN2 P2RY13 PACSIN2 PANX2 PAPSS2 PBX1 PCGF5 PCSK6 PDGFD PDK3 PDZD8 PDZK1IP1 PECAM1 PELI2 PF4V1 PFKFB4 PHC2 PHLPP1 PHOSPHO1 PI3 PID1 PINK1 PIP4K2A PISD PITPNC1 PKN2 PLA2G12A PLAAT1 PLAGL1 PLCB1 PLEK2 PLEKHA1 PLEKHG3 PLIN5 PLXDC1 PLXNC1 POLI PPBP PPM1A PPM1F PPM1H PPP1R12B PPP1R3B PPP4R1 PRAG1 PRDM5 PRKAR1A PRKAR2B PROK2 PROS1 PRPF18 PRSS23 PRSS33 PSMF1 PTAFR PTGDR PTGS2 PTPRC PTPRN2 PTPRO PVALB PYGL QKI R3HDM4 RAB11FIP1 RAB37 RAB3D RABGAP1L RALBP1 RALGPS1 RAPH1 RASSF2 RBM15 RBPMS2 RELL1 REPS2 RESF1 RFLNB RFX2 RGL2 RGS18 RICTOR RILP RIOK3 RNASET2 RNF10 RNF11 RNF141 RNF144A RNF144B RNF175 RNF182 RNF24 ROPN1L RPGR RPGRIP1 RPH3A RPS24 RPS6KA5 RSRP1 RTN1 RUBCNL RUNDC3A RXRA SAMD14 SCLT1 SDC2 SEC14L4 SELENBP1 SEMA3C SEMG1 SENP6 SESN3 SFRP2 SGK1 SH3BGRL2 SHARPIN SHISA4 SIRPB2 SLC11A1 SLC14A1 SLC15A4 SLC24A3 SLC25A37 SLC25A39 SLC26A11 SLC45A3 SLC45A4 SLC46A2 SLC48A1 SLC4A1 SLC6A6 SLC6A8 SLC8A1 SLPI SMIM24 SNAP23 SNCA SNRPN SNX22 SOD2 SORL1 SOX6 SPAG9 SPARC SPATA6 SPINK2 SPP1 SPTB SPX SRPK2 SRRD SRSF8 SSH2 ST3GAL6 ST6GALNAC2 ST8SIA4 STAT5B STEAP4 STMN3 STRADB STX3 STXBP5 SULF2 SUPT20H SVIL TAFA1 TAFA2 TAGAP TAGLN2 TAL1 TBC1D22B TBL1X TCP11L2 TCTN1 TECPR2 TESC TET2 TGFA TGFB1I1 TGM2 THBD THBS1 TIAM2 TIGD3 TLE3 TLR6 TLR8 TM6SF1 TMCC1 TMCC3 TMEM164 TMEM204 TMEM272 TMEM40 TMEM45B TMEM71 TMEM86B TMOD1 TMOD2 TMX4 TNFAIP2 TNFRSF10C TNFRSF1A TNFRSF9 TNFSF4 TNS1 TOPORS TPGS2 TPPP3 TPST1 TRAK2 TRAPPC3L TREM1 TREML1 TRIM58 TRMT13 TRPM6 TSC22D3 TSEN34 TSHZ3 TSPAN2 TSPAN5 TTC9 TTN TUBB1 TUBB2A TZMP1 UBB UBR2 UBR5 UBXN6 UNKL USP53 UTS2 VIPR1 VNN2 VPS37C VWCE VWF WASF3 WDFY3 WLS WNK1 WWC3 XCL1 YBX3 YPEL3 ZBTB18 ZBTB34 ZBTB44 ZCCHC14 ZDHHC18 ZER1 ZFP3 ZFP36L1 ZMAT1 ZNF148 ZNF185 ZNF207 ZNF217 ZNF33A ZNF396 ZNF439 ZNF44 ZNF467 ZNF516 ZNF540 ZNF623 ZNF641 ZNF746 ZNF862 ZSWIM7
Column: Table_1.xlsx-S3-DEGs-Unnamed_38

Paper: PMC10912564 (part 4 of 10)
